Paper: PMC11592510
Gene lists read by software from the paper's tables and supplementary files (Rummagene). Names were converted to human gene symbols, whatever the organism studied; row order is not kept.

Column: cancers-16-03812.nxml-Table_5-mRNA_Ratio_in_Treated_Untreated_Cells_Normalized_to_GAPDH
Genes (6): BAK1, APAF1, BAD, BCL2, AIFM1, BAX

Column: cancers-16-03812.nxml-Table_5-Unnamed_2
Genes (7): BID, CYCS, CASP8, CASP9, FAS, CASP3, FASLG
